Paper: PMC12865189
Gene lists read by software from the paper's tables and supplementary files (Rummagene). Names were converted to human gene symbols, whatever the organism studied; row order is not kept.

Column: 41598_2025_Article_34453.nxml-Table_3-Abbreviation
Genes (5): THPO MLC1 LIPH SLC7A4 FUT1
